Paper: PMC9345398 (part 13 of 14)
Gene lists read by software from the paper's tables and supplementary files (Rummagene). Names were converted to human gene symbols, whatever the organism studied; row order is not kept.

Column: CTM2-12-e886-s007.xlsx-Snake-PBMC-Gene
Caption: Table S2. DEGs in cells of different tissues across all species  Click here for additional data file
Genes (1021): IER2, GOLGA4, HSP90AB1, ITPR3, RGS7BP, LPCAT2, FGD6, GIMAP2, ACTB, VPS33B, PRKAR2A, PPP3CC, USP2, CEBPB, NDUFB2, CCT6A, SRI, GPR132, DUSP5, CYCS, SFMBT1, TANK, ENTPD7, PTPRO, AFF4, MTMR10, CD5, TNIP1, TRAF1, PTPRB, LPIN2, PLVAP, CD82, CYBB, HIP1R, TTYH3, RASGRP4, KTN1, SRSF1, LRRN1, COX6C, ACADM, LPXN, ZAP70, CTTN, UBE2E3, ATP2A2, SLC45A4, TSPO, AGFG1, RPL35A, ODC1, SIMC1, SSH3, DOCK4, SSR4, CALR, CNN2, GPR84, SLC20A1, RPS6KA6, RGS1, TMEM40, VPS37B, IFI30, PNP, TXNDC12, PRDX1, PTPN2, STAT2, NEDD9, OPTN, ARPC2, TPT1, SMARCD2, CORO1C, ZFP36, LCK, LY75, GRAMD4, MXD1, CLTC, FLT3, HDAC7, HSPD1, TGM1, TMED8, WDFY4, STIM2, CREM, MAN2B1, KLF2, EVL, LPIN1, KDM6B, SLMAP, CCT7, ITPKA, F13A1, ARG2, CDCA4, PIK3R1, CPEB3, PPP1R3B, DOCK8, SLBP, DAPP1, USP11, IKZF3, PLA2G4A, LBR, SSU72, OLFM1, VCP, PTPRE, RBM5, PIK3R4, CDKN2D, STIP1, RPL27A, HEATR5B, SLC4A4, RABGAP1, MAT2A, RBPMS2, NASP, FUS, RCOR1, RPS15A, MAP4K1, EPN2, PGD, PLBD1, TMSB4X, EIF2S2, HIF1A, CMIP, HIF3A, SH2D1B, DENND5A, GTPBP2, ATP6V1C1, BLTP1, ZDHHC20, YWHAB, MIER1, CD22, ITGB1, RAB14, PDLIM7, ELOVL5, SNX27, MAP1LC3B, JADE2, GSK3B, HPCAL1, PGM2, SPATS2, GGH, CD81, RSBN1L, CSNK2B, S100A10, TGFBI, ATIC, SLA2, RNF19A, PER1, VDAC1, SGCG, TNRC18, B2M, ITGB3, FBP1, CARMIL1, SP3, RAB11FIP1, ZMYND11, CMPK1, ZSWIM6, TBC1D12, HMOX1, RAB5A, BIN1, DOT1L, N4BP1, PPFIBP2, ADGRE5, ITGA5, ANKRD44, OSTF1, UGCG, ZNF593, RAB6B, USP37, PIK3R5, IPCEF1, SNW1, PECAM1, MYC, BASP1, GNAI3, PLK3, DYNC1I2, CNPY3, RPS10, PSTPIP2, SQOR, PLCD1, PUM1, LATS2, ITPKB, CD28, GMFG, SMIM14, AKAP13, HSPA4, CLN8, TRAK2, ATP5F1E, NBEA, HSP90B1, TMCC3, IRF1, NSA2, AHSA1, RASA3, RP2, RIN3, SKAP2, SNAP23, CCNI, SESN1, LTBP1, TMEM192, UFC1, SH3BP1, SLC25A6, DUSP10, ZCCHC17, OAT, CYBRD1, FNBP1, PSTPIP1, ARL6IP1, B3GNT7, IL18R1, C1QBP, MPST, APMAP, CCND3, IGF2BP2, RPS6KA1, FBXO34, CTSL, VDAC2, MGAT1, RPL7A, RPS12, OS9, LYPLA2, ELOVL1, ATP6V1B2, RAPGEF6, NFIL3, DTX1, DGKD, CHORDC1, RCSD1, RAD21, RPS17, ZEB2, PHACTR2, ABCG1, GNAL, LARP4B, GAPDH, SETD2, FN1, INF2, CRISPLD2, RIPOR2, MAP4K4, RBBP6, OSBPL1A, AMOT, SLC18A2, CD79A, GAS7, CYBA, TRPM7, SETX, ZNF516, ECM1, SF3B1, TATDN2, NOP58, DOCK10, EPRS1, OTULINL, SNX1, PIM2, STOM, EIF3D, RPLP1, GSPT1, RACK1, SLC40A1, NOCT, IRF8, RHOF, UBTF, G0S2, RPL10A, BCL11A, UGP2, SETD5, CBL, NUCLEOLIN, F2RL3, PDE7A, SMPD2, SLC1A5, EPB41, ZC3H15, TET3, USP3, CXCR4, THY1, PALM3, SEMA3B, STAMBPL1, MAFB, EEF1B2, CARS1, VASP, MMGT1, ZC3H12D, MFSD12, MEF2C, SMCHD1, DOP1B, TNKS2, IL18RAP, NARF, SELENOF, RPL23, TPM3, PKIB, TJP2, ARHGEF2, HMGB3, KMT2A, PPP3CA, CAP1, EEA1, DBI, RESF1, DGKQ, PPP1R10, PREX1, PDE4B, TRIB1, GPAT3, LYVE1, CMTM4, EPCAM, DENND3, ITSN1, NPM1, GRB2, PIM3, PDE8A, ARHGAP17, IPO5, SOCS1, MAN1A1, CLK1, SPPL2A, LCP2, PDE3A, KLC1, PINX1, CSNK1A1L, DNAJA4, TALDO1, IL1R2, PABPC1, LRRC8C, SGK1, SH3BGRL, RBMX, HIPK2, TRAM2, SELE, RPS25, IVNS1ABP, SDC4, C1D, TIFA, TRAF5, NIFK, RGS2, RABEP1, ATP2B1, SYNE1, TEX2, ORAI1, RPS24, ZNF512, RNF128, CEP85L, SRSF7, TESC, SLC30A1, TIMP2, TMPO, TMEM59, ALOX5AP, GM2A, MSN, ANXA1, LIMS1, MOB2, ITK, PDLIM3, VIM, RPS9, BAZ2B, ZNF318, RPL32, CD200R1, GLUD1, ETS1, SF3B5, DUSP1, F5, PPP1CC, ADGRG6, ERO1B, GSTP1, CD63, TLN1, SYK, CNPPD1, NUCB2, RFTN2, GNG12, EFHD1, FERMT3, ETV2, RAB7A, DGKH, REEP5, ABCC3, VRK1, NINJ1, RAB18, AP3S1, RASA1, TCF7, F10, STX11, GLUL, ZZEF1, BTBD10, MEF2A, EED, RPL19, MTMR12, FBXO8, REEP3, RPS29, PMP22, NUMB, BCL2A1, MASP2, ATP6V1A, RPLP2, PGAM2, KIAA0040, CHMP5, MAST3, FLNA, LGALS3, MYH11, ANXA4, HYOU1, FILIP1, SPATA13, ETS2, AKAP8, TPD52, CHD1L, SQSTM1, SUCLG1, TXNIP, HSPA8, SELP, LMO2, LGMN, FGL2, RPS21, CLPTM1L, SLC43A3, CHMP4C, ARF1, NUDC, GPCPD1, IGSF3, TSC22D3, MGAT4A, RIPOR1, WBP11, GNPTG, SEC24A, DCUN1D5, BLNK, PGAM1, PPP1R21, CHD9, TRIM24, ANXA5, ARRDC3, TPM1, KIF21B, NCOA7, PIK3CA, NCOR2, MMRN1, RPS27, RPS20, KDM1A, BDP1, PLCG2, MIDN, UBB, LRP1, CDV3, RXRB, IFT54, TOP1, PTPN22, CLIP1, TOB1, LBH, SLIRP, SEPTIN11, DEF6, CHD7, IQGAP1, RPL6, SLC25A29, ATF5, HVCN1, ATP6V1D, ARIH2, GAPDHS, HK1, TPH1, CTSB, ITM2A, NFKBIZ, EIF2AK4, PTPRA, FAM107B, CTSK, RARRES2, TPPP3, RAI14, EEF1G, COQ10B, NUPR1, LARP7, PARK7, AGO2, ATRIP, EMC3, PRR7, ITGA4, GSTO1, HNRNPLL, WDR43, GUCY1B1, MYL9, DDX21, CTSA, MPDZ, LIMD2, TRAM1, PPIL4, IL16, CSDC2, SMARCA5, SEC63, CEBPD, IRAK2, YWHAG, POLB, CUTA, RGS18, TMC6, GNL2, ORC2, IFFO2, PLXNC1, TAGLN2, ABHD2, HERC2, FEZ2, LUC7L, CDK2AP2, TTC39C, TMEM87A, MARCO, SPAG1, BRD8, LDLR, GPX1, OSBPL3, GNG2, TUT7, RBM38, PPA1, CD2, LY86, CEP128, GSN, MTDH, BABAM1, ANKRD11, RGL1, NAA50, RPL38, MGAT2, TIPARP, PPM1M, XIRP2, ZFAND5, RLIM, RPL14, SEC62, HYAL2, SPI1, RPL36AL, HEATR5A, FAR1, RPS16, ITGA2, FNDC3A, ZFAND6, RSU1, TBPL1, ARID5A, TNFSF11, PLCB2, NFE2L2, HPSE, DAB2, HSPA13, GRAMD2B, TMEM106C, DNAJA1, PACSIN2, ARHGAP15, CD247, FBRSL1, SLC6A6, SPRYD3, CD74, RAB32, TSPAN31, RASGRP3, RPL4, VPS13D, SERP1, EIF4B, NOP53, BAZ1B, CDKN1A, CTNNA1, TNFAIP3, KIAA0513, GDI2, SLC15A3, SLK, NVL, ATP1A1, KCNK5, RIN2, PSMB8, WASHC4, RSRP1, GPR155, PTPRJ, CD44, MIA3, GET4, PLXNB3, DOCK2, MID1IP1, ATP5PF, RER1, STX7, MXI1, NBR1, SCAPER, FMNL1, CSK, TIAM1, RPL23A, AQP3, PDE5A, MPRIP, HCK, BCL11B, USP44, BANK1, PPP1R18, IFRD1, RPS18, PFDN5, H1-10, HSPA2, ITGA6, EPB41L2, PLIN2, PTPRC, PTMS, RPLP0, SNRPD1, HSPH1, SH3GLB1, URI1, TLR7, ACSL4, GGA1, EZR, FOSL2, MTHFD2, JUNB, TMEM50B, SYF2, CCN1, KIAA0232, PSME1, PXDC1, USP18, BATF, APLP2, AGTPBP1, CEP131, TMSB15B, TNIK, YPEL3, ADIPOR2, HLF, CCN2, PPARG, TET2, SSH2, BIRC2, APBB1IP, EBAG9, AMBRA1, PTMA, RPS3A, PHACTR1, CCND1, PDGFA, F2R, ERP44, CD79B, CSDE1, RAB27B, H2BC3, LDLRAD4, FAU, TGFB1, DNAJB9, SPP1, RPS3, ANXA2, MYH9, RAP2B, ETF1, SPG21, MFAP1, PRDX3, FTH1, IL7R, TMBIM1, MARCKSL1, ATP1B3, ARAP1, NCOA2, STK17B, CALM3, TLK1, HMGB1, USP53, REL, TIMP1, STAT4, LASP1, ARL6IP5, ZYX, RPL12, PUM2, TUBB6, RPL3, MAP4K5, GADD45G, IRF4, ACTN1, TOMM70, RNF213, MME, MBNL3, GRK6, RHOQ, DUSP7, SNX30, CCNK, IRAG1, WAS, FKBP5, SPTY2D1, CARD11, S100A11, SWT1, MTSS1, PTGS2, TBC1D10C, BMAL1, MYLK, ZHX3, DST, CD3E, RBMS2, RPL18, DDX18, RARRES1, ACVR1B, IQGAP2, TMEM164, SLC44A5, PTGER4, HSP90AA1, SEC31A, GNB1, PTPRCAP, LRPPRC, SERPINE2, S100A6, CDC42EP1, HELZ2, BHLHE40, TARS1, UAP1, ABITRAM, DCSTAMP, CALD1, SRSF3, MICAL1, GPR183, PPP1R16B, SPCS1, ELL, H2AZ1, CYTH4, COPE, CHD3, ARL1, GYPC, LYSMD2, N4BP2L1, DENND4A, SBNO2, PAICS, DR1, SEPTIN1, TP53INP2, BIN2, RPS27A, PSMA4, NCF1, RIPK2, SFPQ, RIT1, FLNB, NAA35, CR2, LACC1, METRNL, SLC23A2, SLC11A1, DDX1, EMB, FRMD4B, CRY1, RPL39, ABCF1, IKZF1, TGFA, PALLD, PLCG1, VPS13A, LSP1, CLDN5, TKT, SIAH2, MKNK2, STAT6, POU2F2, NR3C1, GRWD1, SRSF6, MRAS, KHK, HDGFL3, KIF5B, TREX2, GCA, SWAP70, RPL35, TES, FKBP15, SERPINE1, GOPC, CSNK1D, SRGN, ISCU, MYO1C, NCLN, ATP6V0C, MDK, PFKP, STEAP4, RPL21, RPL11, PDS5B, PFKFB3, SLC35E1, SNX10, TPST2, ADRA2A, IMPDH2, CNP, RPL5, TXNRD1, KANK1, ERC1, NOB1, SAR1B, ABRAXAS1, GLRX, CYB561A3, JUN, GPI, KCNK1, CAST, ADPRH, MAP1LC3A, OAZ1, ALAS1, PLEK, PXK, ARHGAP9, DOK3, GMIP, HADHA, PPP1R15A, TBK1, ADRB1, ITPRID2, GUCY1A1, RPS15, PRRC2A, ID3, OLA1, SPTLC2, ITGB7, CCDC88C, PACSIN3, F2RL2, ACBD3, CDC42BPB, TINAGL1, RAP1B, TRMT6, RBM47, ITSN2, HIGD1A, PLK2, NFKBIA, STK38, SPCS2, IL10RB, VCL, GIGYF2, UPRT, NDUFB10, PPP2R5A, EIF3H, FIP1L1, CD19, BTG1, MAX, TNFSF13B, CTSH, KPNA6, ATP5MK, MMP27, SELENOH, MMP19, THBS1, RPS6KB1, SYT11, NUAK1, KMT2E

Column: CTM2-12-e886-s007.xlsx-Mongolian_horse-PBMC-Gene
Caption: Table S2. DEGs in cells of different tissues across all species  Click here for additional data file
Genes (2490): EHMT1, RBM8A, PLEKHM2, CNBP, CLIC1, LSP1, RBM6, HHEX, RWDD1, SH2D1A, MIF, SCIMP, RBM10, HTATSF1, FAM13B, SMPDL3A, CCNL2, LARP7, ZC3H10, TMEM256, CYRIA, RGS2, NINJ1, GNA15, UCKL1, RPL39, SERBP1, TRA2B, CKB, PTGDR, MCOLN2, GSK3A, CHMP2A, CD19, CBLB, PRPF39, KIAA0513, TNIP1, SCFD1, CASP3, SEC61G, CGGBP1, FGD4, DDX21, APBB1IP, ALDH1L1, IFNGR1, PTTG1IP, IL13RA1, SBNO1, ERCC6L2, AP2S1, TMED10, RIOK1, NPAT, HSP90AA1, SIN3A, RNF144A, TMC6, EIF3L, SMC5, TNIK, LSM14A, CD74, BOD1L1, TSPO, CBFA2T3, VCAN, RAC2, JADE2, IDH2, CCPG1, HSPA5, NLRC3, TRIM13, SPOP, STX4, SH3BP5, GNG5, NSD3, INHBA, JAML, GTF2B, CHD7, ZNF326, ITM2B, PCBP2, FAM133B, KRT10, COX6B1, UBL3, COXFA4, CADM1, SNRPF, USP8, KAT6A, SELENOW, G3BP2, RPS4X, PCBP1, GNB4, PCNX1, B4GALT4, ELK3, EXOC6, SMNDC1, PGD, ACIN1, LMO2, ERLEC1, PTMA, SOD2, PPP1R3B, EIF2S3, MAP4K4, GRN, NT5C2, ATP2B1, VDAC2, RPL27, WHAMM, RABGGTB, CD8A, MATR3, PFN2, ANXA5, CDC40, PSMD4, SMIM10L1, ARL6IP1, SLC39A1, SMARCA5, HSPA4, PCMTD1, PSMD13, RPL18A, ANKRD44, RPL23A, PTPRC, ARRDC3, FCER1G, ILF3, IL4R, CSF2RA, PRPF40A, SNRPD3, CD47, RBM7, TMBIM1, CD83, ZNF217, BBX, MCTP1, GYPC, PTX3, RYBP, SAMHD1, LRRCC1, ARID5A, COX6A1, TRIM33, DPYD, CD27, ARRB2, TTC1, STIM2, SON, INPP4B, CXCR4, YPEL5, ST3GAL4, EEF1B2, NONO, RNMT, MCEMP1, ETV6, PAIP2, CERT1, TENT5A, RPL29, TAF2, CNOT6L, LY6E, CYBA, TBC1D15, SNRPD2, SAFB, TRIM69, DNAJC13, VMA21, CELF2, CWF19L2, CAPG, SP100, DCAF11, EML4, TIA1, NDUFA2, CEP57, RPS21, SSB, NAPSA, TNF, PDLIM5, GRK3, GLUD1, CHD3, ARPC3, SEC11C, USP24, XRN1, ERP29, NUBP1, BCOR, VPS26A, NDFIP1, CST3, NDRG1, TIMP1, LYST, XAB2, JAK3, ATP1B3, NDUFA1, CCNT2, FNBP4, ALAS1, NMI, SRSF10, PIM3, RIPK2, IL1A, DNAJB9, TPP2, CD247, DENR, SSR3, P4HB, ATP2B4, PRELID1, DPYSL2, VAPB, SMDT1, RPL17, AP1B1, GPATCH11, SAT1, CD68, DEGS1, B4GALT5, RAB9A, TOPORS, TFG, MYO5C, NCOR1, ARHGEF3, RAB3GAP1, DUSP16, IFIT3, ANKRD11, TAPBP, CD79B, SYTL3, RIT1, HMOX2, BRD7, RPS15A, PER1, ABRACL, CWC22, CYLD, STAG2, WASHC4, ZEB1, JAK1, SASH3, IRF2BP2, CDK13, YTHDC1, VPS4B, UBE2Q1, SLC2A6, ALCAM, BAG5, GRB2, CMAS, CTSS, HSPA8, MGA, CLIP1, SELENOP, GALNT3, FUBP1, PSMA7, ARID4B, RPL36AL, LDLR, MARK3, STAT1, TOMM20, QPCT, RPL8, RAP2B, ANKRD2, COX4I1, ARID1A, CUL3, GPCPD1, SMOX, ELOA, FNIP1, SMAP1, RBIS, ARL4A, GOLGB1, RAPGEF2, RNASEH2B, DDX1, RPL6, STX11, ARFGAP3, SRP72, SMAD7, PAG1, LITAF, TMEM41B, RSRC2, ITPR3, SRSF7, EPS15, NSRP1, PRNP, SETX, TRRAP, TM9SF3, SRGN, TERF2IP, MIOS, CAPN2, SRP9, CD2AP, PARP15, AFF3, MS4A7, ATP5F1B, DCLRE1C, STX7, CALM3, LRRK2, SPRYD7, MARCHF3, ME1, STAMBPL1, ACAP2, UBC, MRPL45, DOCK11, TCF7L2, CXCL9, SNW1, KLF1, ATP5F1E, TREM1, CNTRL, TALDO1, ATP6V1F, SF3B2, THRAP3, CD79A, ARHGEF7, SRPRA, ARRDC4, ENSA, TSTD3P, LAG3, ALDH2, PRKCH, IFRD1, WNK1, ITGB1, EPB41L2, RMND5A, PNN, RPS25, GMFG, GPALPP1, WBP4, CFL1, NCOA3, UBL5, CNOT1, GDI2, DENND1C, N4BP2L2, SMAP2, NUDT4, DGKZ, DERA, MCM7, MGAT2, MEF2A, GLUL, SMG1, ATR, PLEKHA2, PDXK, POMP, HMGN1, HYOU1, MSN, ARF6, ARAP2, CD8B, HLA-DOA, TNRC6C, DNAJA1, SBDS, HNRNPK, PLCB2, VAV1, ADAM10, PDE4B, MATK, HLX, TOP1, CLK4, UBE2V1, PRRC2C, IL10RA, ZMIZ2, SRP19, NDUFB1, HMGXB3, SAMD9, PSMB6, RBBP7, SUCLG1, EIF4G1, RPAP3, APH1A, DDX42, TASOR2, SMC3, BCLAF1, KTN1, S1PR1, HEBP1, SF3B1, CHKB, PSMB9, SYF2, LTB, FBXO11, MAP3K11, NUCKS1, NFAT5, PIP4K2A, ACAP1, TBL1XR1, COPB1, CXCL16, ELOVL5, PPP2R5A, MARCHF7, CCL4, SMG7, NAAA, STK4, TTF2, RPL11, PPM1A, ZNF292, SAMSN1, BACH1, VAMP8, VNN2, PPP6R3, RAB5A, PIK3R1, GADD45B, EHBP1, MYO1C, SUPT4H1, BCAP29, PSPC1, EIF5, NADK, ATP6V1B2, CD48, KCNN3, BAZ2B, LIG1, SIPA1L1, ZC3H7A, SLC44A1, PHF20L1, DDX18, CORO1C, ETS1, PSME1, GADD45A, TMEM123, TWF1, HOOK3, EIF4G3, TLR2, ZNF106, PELI1, MYO1F, MOB3A, H3-5, ANXA7, IMP4, XPO6, NCF2, CA12, SDC3, SPECC1L, EIF2S2, ARGLU1, SMARCE1, SKIC2, RPS20, RPLP2, ZFAND5, CCDC93, ZRANB2, DCTN2, G0S2, HK3, LRRC59, HNRNPM, TRIM35, ADD1, NFATC2, HBEGF, ZFC3H1, PBXIP1, SDF4, NDUFS5, NFKBIZ, GRAP2, TMEM87A, C4BPB, ZNHIT1, ABCC1, TMEM258, EIF4H, EIF3D, RHOG, CCNL1, BRD2, UBD, KDELR2, ENO1, RNF20, SKIL, ARL6IP5, CHD6, RPL7A, RAB8A, SRSF11, JMJD1C, WBP2, PSMB4, SEL1L3, BUD23, TMED9, ZMYND11, CLPP, CLTC, NCOR2, GINM1, EVI5, FAR1, PPP4R2, CYFIP2, YBX1, GSTP1, HEXB, STMP1, RASGEF1B, RGMB, LGMN, HARS2, ITSN2, LDHA, SETD2, COX7C, MBOAT7, TUT7, MXD1, IL1RN, CYTH1, TMED5, KDM1B, DOCK5, GAPDH, SDC4, IRGQ, RBBP6, SENP6, UBAC2, CRIP1, ELOF1, ARHGAP25, SH2B3, MAN2A2, LPCAT2, CCDC82, PLEKHO1, G3BP1, ADCY7, ARFGEF1, CCND2, DCUN1D5, PRDM1, ARHGDIB, HIRIP3, PLK2, YTHDF3, PTGES3, MARCHF8, RPL27A, XRN2, GABARAPL2, SMC2, OSBPL8, OSTC, ATP5PB, MORC3, TLE4, WIPF1, DEK, TSC1, GPHRA, CHD8, PTK2B, TMBIM6, MMP25, EIF3E, RTF1, ZBTB1, PSIP1, ST3GAL1, ISG15, TMF1, STOM, RPS12, CD3D, LMNB1, CALM1, MESD, WDR43, RTN4, TACC3, MGST1, BPTF, DNASE2, ATP5F1C, CLINT1, RNF130, STK38, RPL12, PTGS2, EIF3G, ILRUN, RUNX3, ICAM2, TAX1BP1, ATG3, TPM4, SRSF2, ZBTB10, CMTM7, VRK2, KMT2C, UBAP2, AGTRAP, NT5C3A, SMC6, CDV3, CTSA, PHYHD1, RPL13A, ZFAND6, FAM107B, RPL21, H1-3, IKZF5, G2E3, TMEM26, NEMF, LAMTOR2, ARFGAP1, PAN3, HNRNPC, MFNG, CCNG2, STK17B, ACTR2, HOPX, TXLNA, ARL5C, DIAPH1, SERTAD2, YKT6, PPP1R2, TRAF7, TARDBP, MAPRE1, CD2, SLC15A4, USP47, TNPO1, MSH3, BTG3, DHX15, UBB, RPL31, ING2, PARP1, ATP6V1G1, MYH9, NRBP1, ATP1A1, PLK3, ITCH, LUC7L, SNX2, PRPF8, TGIF2, MYO9B, TNRC6B, CTSB, INPP1, GPX4, YIPF4, TAGLN2, AKAP13, ZMIZ1, CORO1A, PSME2, LRP3, CIT, PRKCB, MAPK13, FTL, RALA, HNRNPUL1, ACO2, MLXIP, KRI1, GDA, SLC25A6, ADNP, RPS17, RGS10, PRP4K, RTF2, GOLGA4, CELF1, NOP58, RPL9, GUK1, TLNRD1, EMC6, SOS1, TMEM243, MIS18BP1, PABPC1, GLIPR2, AOAH, AKAP9, PPP1CC, HSD17B11, EIF3F, HIF1A, UGCG, DRAM1, NAA15, NCR3, KMT2E, ELOB, COX7A2L, CANX, HPRT1, GTF2F2, GPBP1, RC3H1, RIGI, PVRIG, NPM1, CD37, MGAT5, RALB, FBXL5, WAPL, EP400, IL18BP, SYNCRIP, TIAL1, RAC1, PPM1G, SERINC1, EEF2, CREM, CTSH, NFIL3, AKR1A1, PLIN2, LCOR, KLF7, PRC1, STX2, GNB1, ZCCHC8, SQOR, GUSB, CCL5, HNRNPH2, CCDC59, MED28, ATP5PO, NAMPT, CSTB, TCF3, SLFN5, CCT4, KDM7A, ARL5A, DST, GATA3, C5AR1, CBX5, CDC14A, CD40LG, STT3B, CHD4, DAP3, MECR, CLTA, ABTB1, SEPTIN1, SHOC2, NEK7, BRD3, GUCY1A1, LCP2, ABHD13, ADD3, XBP1, PSMA2, WAC, HDLBP, TGFB1, TLN1, FOXN3, ROCK2, CLSPN, TMPO, ADAM19, ZFP36L2, NCOA2, CFLAR, RPS8, GPX1, TAF10, LACC1, CLK1, PAK1, NOP56, SCARB2, ARL2, MTDH, REXO2, SEC63, IER5, RNF168, IRF7, SULT1C4, RPS2, CYC1, SPINK2, ING3, TPX2, BCL6, ZC3H13, CWC15, PPP6C, RPS24, CORO1B, REL, CLCN7, EIF2A, OGA, TMEM154, DEFB1, SLC4A7, HYPK, MILR1, BCL7C, SH3GLB1, SKAP1, PNISR, VIM, SEC61A1, SUPT16H, EZR, TPI1, PRKX, TIMP2, DENND3, RPL28, RIF1, MAN2A1, UBR2, ATP8A1, RASGRP1, CCDC127, CD53, ITK, RGS16, MFF, SEPTIN9, LMO4, FAM193B, COQ10B, INO80D, MDH2, TET2, SNAI1, KDM3A, IL6R, ASXL2, FLNA, UFD1, ST3GAL6, RASSF2, CEBPG, RPL30, HSD11B1, RRP1B, PXK, HDGF, PTPN18, NR4A3, NUCB2, CAST, PLA2G4A, PWP1, PDE4D, HPS1, S100A12, RPL35, ATP11B, ABCA6, ZFP36L1, YWHAQ, LCK, UBE2B, RHOA, ZFR, SYTL2, S100PBP, OFD1, KCTD12, ITGB1BP1, MAFB, SEC14L1, IL1B, CHST15, RPL10, RBM25, PPP4R3B, ZRSR2, MAP3K1, IL10RB, EIF1AX, RIPK1, SEPTIN7, AKIRIN2, SEC62, RAPGEF1, HMGCS1, RPL14, PLAC8, RNF10, TMEM263, ZFP91, JOSD1, INPP5F, DNM2, IL2RG, DMXL2, GFI1, RETREG3, ARHGEF2, ATP5MC3, EPRS1, BANK1, PFDN5, MAFK, TMEM131L, NRIP1, PXN, ATP6V1A, LAPTM4A, PSMD11, MAP3K2, RPS6KB1, EPN1, VBP1, NR4A2, METRNL, ZC3H12C, FURIN, CD99, CNIH4, YEATS2, GPATCH8, P2RY13, BIRC6, PRDX1, CDC42SE1, CDC14B, SPTY2D1, TM4SF5, MCM6, ARPC2, NCOA7, KGD4, CD44, ACTB, BASP1, CEP350, KPNA3, SFPQ, BAZ1B, ROMO1, PRDM2, CRLF2, AZI2, PDCD11, ZMYND8, NSD2, WSB1, RPS6KB2, PET100, FOSL2, KLF6, CEP295, COX5A, GRK5, MT1F, HMGCR, CTR9, MTF2, HAUS6, TCERG1, POR, ICAM1, KAT7, KHDRBS1, PLEK, CDK17, ICOSLG, RLIM, CXCL10, ARL4C, TMEM140, RNF4, ADAT2, ATP5MC2, CCDC88A, FCF1, ECE1, TMX3, RPS16, GCLC, CD3E, SRPK2, PAPOLA, RPS10, TBC1D1, ACADVL, RAB35, IL2RB, DAP, SH3KBP1, GLRX2, COPE, TNS3, FOS, MAP1LC3B, ASAP1, WDR26, CCL14, BLTP3B, KLRK1, FKBP2, DNAJC2, JARID2, DDX6, FUS, NFKBIE, TMX1, MIER1, MAT2A, IQGAP2, PSMB7, PPIG, SPEN, SF3A1, PUM1, PLD3, ADSS2, NDUFS8, UQCRFS1, PLEKHF1, TCIRG1, CLEC7A, ACP2, TTC39C, CCDC25, RAB24, IMPDH2, SLC8B1, RESF1, DDX24, SOAT1, ZBTB11, HNRNPA0, RNF19B, AIP, CHCHD2, TMSB4X, CTNNA1, HNRNPF, PSMC1, TRPV2, BTG1, ISCU, RAB20, TTLL13, IWS1, RRBP1, NAGK, HMGB1, ZDHHC7, SP110, RPS26, RPS28, PTPN2, SLC12A7, CASC3, SARAF, U2SURP, ACTG1, NCF1, UBE2L5, ARHGAP4, SAP30, RPL18, TFRC, RBM23, LEMD3, SERPINE2, NOCT, NFE2L2, MXI1, MVD, TSC22D2, S100A11, RTN3, DDIT3, TBXAS1, RIN3, PIM1, IKZF1, SQLE, SURF4, ELL2, LRRK1, AHRR, DHRS3, DAPK1, AP1S2, TRPM2, ITGA4, CREBRF, IL16, NFKB1, UBE3A, PPIB, LAPTM5, RBM33, ATRX, HSP90AB1, ZNF800, GFM1, POU2AF1, SF3B5, RAB27A, TCF4, PPP2R2A, CENPC, ST6GALNAC4, KPNB1, MBNL1, RPL22L1, REPS1, SNRNP200, FLII, LYSMD2, FYN, SUMO1, IGSF6, OSBPL10, SNU13, PLEKHA1, RELB, CFAP20, HEXIM1, LCP1, CPNE3, RUBCNL, PTPRE, IDO1, SNRPB2, LY86, HERC2, CCDC12, SLC23A2, EIF2AK4, RAPGEF6, TMEM59, HNRNPDL, KLF4, AZIN1, PLAUR, CALR, DNMT1, UBE4A, INSIG1, HCST, RPL35A, CHST11, EPC1, RPF1, ANKRD22, IRF9, ZNF638, GMPS, CDK11B, EXOC5, ANP32A, INTS6L, ATP6AP2, TRIP11, KIDINS220, RLF, BCL11B, S100A4, CTNNB1, SMC1A, PICALM, CDC16, PSTPIP2, MED13L, POU2F2, MS4A1, SREK1, ATM, KNL1, WARS1, CHMP3, ABCG2, TMED2, ATP2A3, UBE2E2, USP34, RBM3, NDUFA3, DOK2, TAOK1, DGKE, EPB41, RPIA, KARS1, MBTPS1, IFNAR2, GABARAP, TNFSF8, CHD9, JUND, HES1, TAF1, CCDC66, PDE8A, BTG2, KDM6B, SLC25A5, B3GNT2, KMT2A, SPCS2, RPSA, SENP7, MYCBP2, CCL8, CBX4, ATP5MG, CCNY, CSF1R, ULK1, CLEC4E, TXN2, TUBA4A, DHX29, SDHB, CD180, AIF1, CCDC88B, TUBGCP5, CD28, SLC33A1, OST4, CALM2, PDZD8, METAP2, SRRM2, DNAJA2, PCM1, DGAT2, ANKRD10, HIVEP1, IRF2, THOC2, CD5, FAM120A, PGAM1, MAP4, PCGF5, PDCD6, EIF3A, XPA, HERC6, ACTR3, RPL34, GEM, MAN1A2, MORF4L1, SNX3, LUC7L3, GNLY, BIRC3, GK, PHETA2, ID3, ZC3H11A, NUSAP1, DRAP1, CD81, SYK, CSDE1, RAD23A, LBR, COTL1, PPIH, SETD5, HBS1L, NUCLEOLIN, PDIA6, RPS5, HERC1, NBN, LAMP1, HNRNPU, SLC75A1, CEP170, FOXO1, FTH1, GOLM1, TUBB, TAF1D, RPS23, CHRAC1, DOCK8, MCF2L, SECISBP2, PLCG2, SELENOS, LSM8, FNBP1, DNAJC8, AIMP1, YY1, RHOH, EHMT2, PDE7A, SH2D2A, NDUFA6, MCM3, RBM47, REST, FDX1, RPL7, PLXNC1, ID2, MED30, HNRNPR, MOB1A, TAPBPL, SWAP70, ABI1, PRPF38B, CLIC2, ALG5, EMP3, RGS18, TGFBI, UQCRQ, PPDPF, MTMR14, ZDHHC20, RAF1, RANBP2, SIDT2, LAT2, SNX10, TNFRSF13C, KIF15, IRF1, CLIC4, ATRIP, SPATA21, EEF1D, SLC1A5, TCEA1, KCTD2, U2AF1, KIF5B, RPLP0, IER2, YTHDF2, ARPC1B, PPA1, PRF1, MYSM1, EPB41L5, LIMK2, KIAA0040, PRPF6, SCAF11, TNFRSF1B, PLAAT4, STYX, LIMD1, RACK1, LARP1, YWHAB, UBXN6, TRIM22, ANXA6, ANP32B, PSAP, CD300A, HIPK1, ZNFX1, SLC49A4, HELZ, KPNA4, TKT, GPR84, UBXN1, RPL19, TXNRD1, KIAA1191, PHF3, MSL3, KLHL2, PITPNC1, GPBP1L1, NARS1, DBF4, PUS10, RPS14, DBI, GMPR, TPM3, KBTBD11, HMOX1, EZH2, PLBD2, MARF1, USP15, TFIP11, SEMA4A, SPI1, NENF, GIMAP6, PPP1CB, UBE2G2, SMARCC2, DDX23, PHLDA1, ESF1, HSBP1, UPB1, VASP, PA2G4, LGALS3, POLB, DAGLB, MARCKSL1, FGR, SP4, GNAI2, HCFC2, PAXBP1, SNAP23, DDX3X, UBE2D1, SREBF1, CCDC88C, LPGAT1, PGK1, UPF2, PMM1, SSR2, HILPDA, HLTF, RPS18, CBX3, TMED4, PLCG1, NOP53, HERC4, SKAP2, PUF60, ORMDL1, PPP4R3A, STAT4, TAGAP, OTUD4, BANP, WBP11, CDK12, TMEM88, IL27RA, ANXA11, KANSL2, ARCN1, PRKAR1A, TNIP3, CXCL8, DENND1B, RNF24, SMAD4, BLMH, BMAL1, NPC1, SMC4, ZNF706, GPT2, H2AZ2, ARRDC2, AHCTF1, OSTF1, MIA3, RPN2, NUFIP1, PMAIP1, TRAF3, PTAFR, SRPRB, NDUFA11, GLMN, PSD4, TNFSF13B, GGA2, SIK1, CHMP4B, SET, MTHFD2, HCLS1, LAIR1, HNRNPA2B1, RPL23, INPP5D, RIPOR2, BCAP31, FIS1, SRRT, SLC20A1, DOCK2, TXNL1, DDX5, TRAT1, IRF3, PLEKHA3, EEF1A1, SLU7, NFKBIA, RAB1A, AAK1, HECA, YIPF3, CEP83, USF2, ARMCX3, HMGA1, GNA13, MRPL1, CRNKL1, ERGIC2, PKN2, NR1D2, CDC50A, SELP, LYZ, TAOK3, AHI1, NOTCH1, VPS37B, DENND4C, ADGRG5, MED1, EHD1, TFEC, NDUFS7, SIPA1, NAP1L1, TMEM50A, TSC22D3, ERO1A, CALCOCO2, BRD4, NAA16, FGL2, TRIB1, ATF3, ST8SIA4, TNFAIP2, RHOQ, CD38, DPY19L4, PKM, ARID4A, SGK1, PSMC3, GRAMD1B, MSL1, DYNC1H1, ADGRE1, TMEM53, SGTB, VPS13A, STIM1, QRICH1, RBPJ, SSH2, OSM, CTSD, BCL3, ATP5F1A, PDCD4, MTCH2, PHIP, KPNA1, RNF44, HNRNPA1, ARPC5L, CTSW, DDX46, RAB14, SEPTIN6, BLOC1S6, ETV3, GSE1, TMEM131, TOR3A, IL7R, AKAP8L, VPS13C, CD58, CLPTM1, EIF4EBP1, RPS11, THYN1, ATP5F1D, MAD2L2, PPP2R3C, MINPP1, RBM39, ATP6AP1, IL18, EP300, FABP5, LAMP2, PARP8, DGKA, FAM117B, CXCL14, GZMM, RAP1A, SLC7A5, PUM2, MCL1, CLEC2B, STXBP3, PNRC2, SELL, NCKAP1L, NUDT21, SLTM, RORA, CAPRIN1, CDC25B, RPLP1, MANF, MEF2C, SLC43A2, ZAP70, NRP1, SNRNP70, LAMTOR4, ITPR2, TTC14, PHB2, ESCO1, MACF1, GSAP, ZC3H7B, SYPL1, IK, RNASE6, SCAF8, GABARAPL1, ZBTB21, PTPN22, MYO5A, MKNK2, DENND4A, EEF1G, BTF3, COX8A, DUT, TYROBP, ARHGEF18, RUFY3, UBXN4, GTF2H1, RPS19, LGALS3BP, ELF1, ELF2, ZNF644, SDHC, EVI2B, TCP1, SLA, EIF4B, SRP68, PLAA, RNF11, POLD3, KIF11, S100A10, CEP120, NIPBL, LEF1, RPS6, SEC61B, HVCN1, CUX1, FYB1, SPTBN1, EIF5B, AIDA, SRRM1, PHACTR1, LRP10, IFIT2, NME2, AK3, PSMB8, NFAM1, CD14, BRD9, CSF3R, SLK, SLC25A29, ARHGAP30, TSPYL2, EVI2A, DNAJC7, CFP, RIOK3, ADGRE5, UBXN2A, PRRC2B, AURKA, POC5, CCT2, MPHOSPH8, BAZ1A, MBD2, FDPS, RGS1, SMARCA2, ST13, MPEG1, RC3H2, MAN2B1, EIF3H, MTSS1, MYO1G, SRSF5, CACYBP, NGDN, ELMO1, IER3, APPL1, POLR1F, LACTB, USP25, HM13, RAET1E, WDFY4, NKG7, NPEPPS, EMILIN2, YWHAE, ARPC5, ATF2, TIPARP, BLVRA, DUSP1, RPL38, TNFSF10, PFKP, PDS5B, HERPUD1, LRRFIP2, CCM2, TMCO1, CS, SRSF1, GPR137B, RBMS1, ANP32E, PPP1R7, SNRK, CAMK2G, STAT2, PMM2, TBC1D9, UBN1, PDLIM7, TBC1D2B, COQ2, SAMD9L, CEP72, CTSZ, GRINA, ZNF207, ACOD1, ANAPC11, PSMD14, ETS2, GIMAP2, KRCC1, CHIC2, PGLS, EIF3I, NEDD9, PRKD3, CD40, ATF4, NFKBID, FBXW2, DCSTAMP, SUCO, QKI, TGM3, RPL3, UFC1, CAB39, HSP90B1, PIK3AP1, SH3BGRL3, UBR5, PIK3CA, RBM5, LEPROTL1, XAF1, ZBTB18, PITPNM1, RNPC3, FRG1, CAPZA1, SMCHD1, JAK2, LBH, MED13, CPVL, GPR132, PSMA4, NCAPD2, RBM17, PLBD1, NGRN, GYG1, MRPL15, SNX8, DDX39B, NMT1, CDK5RAP2, CCDC174, GIMAP4, CDC42SE2, EIF3J, PTPN1, CSPP1, APLP2, LAMTOR1, ACSL4, GLMP, BLNK, TXNIP, CENPF, TRAF3IP2, KLHL18, ZC3H12A, SMS, NASP, NAXD, DEAF1, ARF3, UFM1, PIK3CD, WDR33, ARPP19, RNF13, CMTM3, RSF1, CLK3, RPL37, DPF2, RALGPS2, SPPL2A, FBL, DUSP6, S100P, GRIPAP1, TUBA1A, CTCF, EPSTI1, ANXA2, KLRG1, RPL13, EMB, RSBN1L, LRP1, LUZP1, UBE2E3, CHD2, RGCC, PRKD2, HMGB2, BRK1, BUD31, EGR2, SARNP, SLC7A7, OS9, TAF7, USP7, EEA1, NOTCH2, SMARCA4, PAX5, RASSF3, RNF213, ZMAT2, EHBP1L1, CCRL2, DAZAP1, H2AZ1, CYP51A1, FXR1, PLAAT3, HLA-DRA, HNRNPD, BRD10, ATF7IP, DUSP5, N4BP1, DPM2, S100A6, H2AJ, IRAG2, ARL5B, IQSEC1, NPC2, RAD21, UBE2J1, MYLIP, RPS15, RPL15, APRT, C1D, PTP4A2, HDAC10, THBS1, UQCRC1, SF1, SH3PXD2B, ALOX5AP, EWSR1, RPL4, BUB3, ARL8B, RPS27A, ATAD2B, HECTD1, MPC2, WDR37, SLAMF7, AAMP, COX5B, TOP2A, HINT1, IQCE, BHLHE40, ASH1L, INO80, BRAF, IDI1, GTF2F1, OPTN, GM2A, RPS6KA5, FAM32A, UBA52, PPP1R10, NCBP3, PRR14L, FAM20C, GIMAP8, ITGAX, YARS1, MSRB1, H2AX, SFSWAP, PDE3B, HSPD1, RASA2, ARL2BP, SLC30A1, NUP107, MMP9, BST2, UQCRB, ATP5IF1, CCDC50, FKBP5, RB1, MSMO1, ELOC, MAT2B, ITM2C, MALT1, KLF10, TRPM7, YWHAG, BRD8, PPIA, NLRP3, PPP3CA, RICTOR, NTAN1, CTBP1, RALGAPA2, IL21R, SSR1, STK10, SPIDR, PIKFYVE, CERS4, DIAPH2, CCNI, PTPRCAP, ATP5MK, ZCRB1, UBTF, NSD1, ECH1, N4BP2L1, IRS2, DOCK10, USP1, SCAPER, CD63, SLC38A1, EIF4G2, ARHGAP26, PDIA3, BLTP1, ROCK1, STAT5B, CYRIB, MRPL41, CIB1, KIF13B, PHACTR2, CAMKK2, SAP18, UCP2, CARHSP1, CHD1, CDKN2D, BZW1, LRRFIP1, HUWE1, RPL24, SERPINB10, IFI30, IVNS1ABP, UTP11, NDUFB5, UQCR10, APPL2, GBP6, PHF12, ERBIN, TBC1D8, IPO7, ASAH1, CREBBP, SH3BP2, LRPAP1, SPTAN1, CSNK2B, CSNK2A2, ZEB2, JUNB, REEP5, ATG16L2, RPS9, CIRSR, PCNP, DCTN4, ABLIM1, RPL37A, OTUD1, PIGY, UTRN, DHX36, STARD3NL, GLS, NUP153, KIF14, IL32, ECHDC2, KLC1, CAPNS1, GPR65, LYN, NDUFB8, ARAP1, RPL36A, SRSF3, NOP14, SUMO2, NDUFV3, STRN3, KLF2, GNG2, CDC5L, RPS13, NR4A1, BLVRB, ANKRD17, PDIA4, AIG1, EIF4A1, RBM26, DMTF1, AP1M1, SPAG9, PEBP1, ANXA1, TANK, CREB1, TNFAIP3, RPS27, ATOX1, CPD, BEX3, CCAR1, PTBP3, KIF2A, TNFRSF25, OGT, CIITA, TXK, HIVEP2, RPS7, MOSPD2, SPCS3, ITPRIPL1, RPS29, CCDC69, MYD88, LAP3, LGALS1, NR3C1, MTPN, CD86, NECAP2, PYCARD, CLEC12A, FBXW11, VAV3, BIN2, SNX9, PALM2AKAP2, XG, NPL, YAF2, MRTFA, PRR13, LMAN1, ZC3H15, GAS7, RNF19A, RRM2, SLC7A11, PNRC1, SNRPB, RSBN1, SATB1, SMIM3, ANKRD12, CDKN2AIP, SRSF9, EXOC3, H3-3A, HMG20B, PTPN11, ZBTB20, DHRS7, PARP12, FAM204A, ATP6V0B, RPS3, EIF1B, MKI67, DDIT4, KDM5A, PTPN12, VCP, RPL10A, DICER1, IRF8, WASL, RCSD1, TCF7, NOL4L, PPP2R5C, TMED7, OGFRL1, EFHD2, RAB3IP, PHF11, UTP14A, MAP3K8, CCT5, DOCK9, PTGER4, MAP4K5, TNFRSF18, TNRC6A, FAM53B, SSR4, SH3BGRL, TRA2A, DENND5A, MREG, UGGT1, TPR, ST3GAL5, SDF2L1, SNX18, NKTR, ACP5, SERPINB1, RAB8B, RPS3A, YWHAZ, PRPF18, AIM2, RB1CC1, B3GNT5, JUN, SORL1, REEP3, JTB, HPS3, HNRNPH1, VEGFA, RPL26, PTPRJ, CAPZA2, ETNK1, SARS1, SCP2, PIAS1, GNG10, ATG12, ARHGAP45, ISG20, NAB1, ITGAM, CGA, NUB1, TOX4, FXYD5, ANKRD33B, KCTD20, ECHS1, GTF2I, LPIN2, NDUFB10, CD84, PAK2, RHOB, SYNE2, SOD1, TMEM183A, RANBP9, TUBA1B, TTF1, PNPLA2, TGIF1, ELL, IL23A, ABHD2, CD3G, FRYL, DEF6, RUBCN, DCP2, CCL20, CUL5, UBA5, GSN, CD69, ELP1, PCF11, RAP1B, INCENP, TBX21, TUT4, DNAJB11, EIF3K, FAU, RABL6, DDX17, KIF20B, EGR1, CYBB, SYNE1, CFAP97, ACLY, HNRNPAB, ABCF1, RNPS1, SWT1, TRMT6, GSTO1, EXOSC10, RBM22, FMR1, LAT, XPC, SRSF6, TOP2B, F2R, RPL22, DNTTIP2, BAZ2A, PPP1R15A, POLR2A, TPD52, FBXO33, BCL2L11, ITGAL, TPMT, MBOAT1, ACSL5, GOLGA5, LEPROT, AP3D1, CRYL1, FOXP1, RALGAPA1, GCC2, RNASEK, DMXL1, HERC3, HSPB1, PDS5A, GRAMD2B, LIMK1, PCMT1, ALDOA, PPP1R12A, ENY2, CEBPZ, MIA2, TIFA, RBM27, CAMK2D, RASA3, TLR4, ADAR, MAPKAPK2, WASF2, NSA2, HNRNPA3, CEP85L, ARHGAP15, UPF3B, SUB1, NIN, COX7B, RBMX, B3GLCT, RPL32, PFKFB3, RPL5, LYPLA1, NAV1, SERP1, HSPA9, SPIB, GGNBP2, CISD2, GNAQ, PTBP1, NUDC, NRDE2, SDHA, SF3A3, CDA, PSMB10, CAPZB, DNAJC3, MAPK6, ETFB, DUSP10, BDP1, DENND11, RFTN1, PPT1, KCNJ2, JMY, STMN1, RNF149, NACA2, CWC25, SNRPG, LENG1, CAMK1D, MBNL3, SYVN1, PYURF, MAP7D3, IFNGR2, CCDC186, RPS6KA3, PHTF2, TCN2, ZFP36, SS18, TRAM1, HP1BP3
